Gene lists read by software from the paper's tables and supplementary files (Rummagene). Names were converted to human gene symbols, whatever the organism studied; row order is not kept.

Genes (2246): A2ML1, A4GALT, AAAS, AAMDC, AARS2, AARSD1, AASDH, ABAT, ABCA10, ABCA13, ABCA2, ABCA3, ABCA7, ABCA9, ABCC11, ABCC4, ABCC5, ABCC6, ABCD4, ABHD1, ABHD10, ABHD11, ABHD14A, ABHD17A, ABI3, ACACA, ACACB, ACAD9, ACADS, ACAN, ACAT2, ACER1, ACIN1, ACO2, ACOT4, ACP4, ACSL1, ACTL7A, ACTL7B, ACTL8, ACTMAP, ACTN1, ACTRT2, ACVR1, ADA2, ADAM11, ADAM15, ADAM21, ADAMTS13, ADAMTS17, ADAMTS2, ADAMTS4, ADAMTS7, ADAMTS8, ADARB1, ADARB2, ADCK2, ADCK5, ADCY10, ADCY7, ADCY9, ADGB, ADGRA1, ADGRB1, ADGRE1, ADGRE3, ADGRG1, ADGRG4, ADGRG5, ADGRV1, ADNP2, ADRB2, ADRM1, AEN, AFP, AGFG2, AGMAT, AGPAT5, AGT, AGXT, AHDC1, AHNAK2, AIF1L, AIP, AIRE, AJAP1, AKAP12, AKAP13, AKAP5, AKAP6, AKR1C3, ALDH16A1, ALDH3A1, ALDH3B2, ALDH4A1, ALG1, ALMS1, ALOX15B, ALPK2, ALPL, ALPP, AMACR, AMPD2, AMZ1, ANAPC2, ANK1, ANKK1, ANKLE1, ANKLE2, ANKMY1, ANKRD12, ANKRD24, ANKRD27, ANKRD30B, ANKRD31, ANKRD33, ANKRD35, ANKRD52, ANKRD6, ANKS1B, ANKS3, ANLN, ANO1, ANO7, ANXA9, APBA3, APBB3, APC, APOBEC1, APOBEC3H, APOBR, APOC3, APOL1, AQP11, AQP7, ARAP1, ARAP3, ARC, ARFGAP2, ARFRP1, ARHGAP17, ARHGAP23, ARHGAP24, ARHGAP26, ARHGAP30, ARHGAP44, ARHGAP45, ARHGEF10, ARHGEF10L, ARHGEF11, ARHGEF15, ARHGEF16, ARHGEF19, ARHGEF3, ARHGEF37, ARID3A, ARID3B, ARL10, ARL14, ARL5C, ARMC5, ARPC1B, ARPC2, ARSD, ARSF, ARSH, ARSL, ART1, ART5, ARVCF, ASAP2, ASB2, ASB6, ASNSD1, ASPRV1, ASTL, ATF5, ATF7IP, ATF7IP2, ATG2B, ATMIN, ATOSB, ATP12A, ATP13A2, ATP1A4, ATP2A3, ATP2B1, ATP2B3, ATP2C2, ATP6V0A2, ATP6V0A4, ATP7B, ATP8B2, ATXN1L, AURKC, AXIN1, AXL, AZU1, B3GLCT, B3GNT4, B3GNT8, B4GALNT2, B4GALNT4, B4GALT2, B4GALT3, BABAM1, BAG3, BAK1, BANP, BBOF1, BBS2, BBS4, BCAM, BCKDHA, BCL11A, BCL2A1, BCL2L15, BCOR, BDP1, BEGAIN, BEND5, BEST1, BGN, BHLHE40, BICRA, BIRC5, BLK, BOC, BPIFB4, BRCA2, BRDT, BSG, BSN, BSND, BST2, BTBD8, BTN1A1, C10orf62, C10orf71, C11orf42, C11orf68, C12orf43, C16orf46, C16orf96, C17orf58, C19orf53, C19orf73, C1GALT1C1, C1QA, C1QC, C1orf159, C21orf58, C2CD2, C3, C4orf33, C5AR1, C5orf47, C8G, C8orf48, C9orf50, CA6, CABLES2, CACNA1A, CACNA1B, CACNA1D, CACNA1G, CACNA1H, CACNA1I, CACNB3, CADM3, CALCA, CALML5, CAMK2B, CAMKK2, CAMTA1, CAND2, CAPN15, CARD10, CARD9, CARF, CARS2, CASKIN2, CASP10, CASP9, CASQ2, CASZ1, CATIP, CATSPER1, CBR1, CBR3, CBX8, CCDC102A, CCDC107, CCDC110, CCDC116, CCDC137, CCDC157, CCDC170, CCDC18, CCDC183, CCDC30, CCDC40, CCDC51, CCDC57, CCDC61, CCDC66, CCDC88B, CCDC88C, CCDC9, CCKAR, CCL25, CCM2, CCN5, CCNT2, CCP110, CCT6B, CCT8L2, CD2, CD27, CD276, CD300E, CD300LF, CD300LG, CD33, CD82, CD8B, CD93, CDC123, CDC27, CDC42BPG, CDC42EP1, CDCP1, CDCP2, CDH15, CDH24, CDH3, CDH4, CDHR2, CDHR4, CDHR5, CDK12, CDK13, CDK5RAP1, CDT1, CEACAM18, CELA3A, CELF4, CELSR2, CEMIP, CENPF, CEP126, CEP128, CEP164, CEP170B, CEP250, CEP295, CEP350, CEP55, CEP72, CEP85, CERCAM, CERS3, CFAP157, CFAP46, CFAP77, CFHR3, CFTR, CHAF1A, CHAT, CHCHD10, CHDH, CHGA, CHGB, CHID1, CHPF, CHRNB1, CHST12, CHST5, CIBAR2, CIC, CIDEA, CIITA, CIMIP2C, CIMIP6, CINP, CIROZ, CITED1, CKAP2, CKB, CKM, CLCN7, CLDN10, CLEC10A, CLEC1A, CLEC4A, CLIP1, CLMP, CLPTM1, CMKLR2, CNNM1, CNNM2, CNOT6, CNPPD1, CNR2, CNTRL, CNTROB, COASY, COL15A1, COL17A1, COL18A1, COL1A1, COL20A1, COL26A1, COL27A1, COL2A1, COL4A2, COL5A3, COL6A3, COL6A5, COL7A1, COL9A3, COLEC12, COMT, COPS7A, CORO1A, CORT, CPA1, CPA4, CPAMD8, CPEB3, CPPED1, CPSF4, CPSF7, CPXCR1, CPXM2, CPZ, CRABP1, CRACD, CRB2, CRB3, CRISPLD2, CRNKL1, CRTAM, CRTC3, CRYBB3, CRYBG3, CRYGB, CSF1, CSF3, CSPG4, CSRNP1, CST2, CST3, CSTPP1, CTBP2, CTC1, CTDNEP1, CTDP1, CTSF, CTSH, CTU2, CUEDC1, CUL9, CUX1, CUX2, CWH43, CXCL16, CXXC1, CXorf58, CYBA, CYBC1, CYBRD1, CYP1A2, CYP20A1, CYP2A6, CYP2D6, CYP2D7, CYP2J2, CYSLTR1, CYTH3, DAAM1, DACT1, DAG1, DAW1, DBNL, DCANP1, DCHS2, DCPS, DCSTAMP, DDI1, DDX51, DDX56, DDX60L, DENND1C, DENND2A, DENND2B, DENND4C, DEPDC5, DEPTOR, DEUP1, DFFB, DGCR6, DGCR6L, DGLUCY, DHCR7, DHDH, DHX34, DHX37, DHX57, DIDO1, DIP2C, DKC1, DKK1, DLC1, DLG5, DLK1, DLX2, DMAC2, DMKN, DMRTB1, DMXL2, DNAAF1, DNAAF2, DNAAF4, DNAAF5, DNAH11, DNAH12, DNAH14, DNAH17, DNAH3, DNAI2, DNAI7, DNAJA1, DNAJB5, DNAJC25, DNAJC30, DNAJC6, DNHD1, DNM1, DNMT1, DNPEP, DOCK5, DOCK6, DOP1B, DPYSL4, DRAXIN, DRC2, DRC4, DRC7, DRD3, DSEL, DSP, DSPP, DST, DTL, DUSP5, DVL1, DYDC2, DYNC2H1, DYNC2I1, DYNC2I2, DYSF, EARS2, EBF2, EBLN2, ECE2, ECHDC3, EDDM3A, EDN1, EEF1D, EEF2KMT, EEIG1, EFCC1, EFEMP2, EFR3B, EHBP1L1, EHD1, EHD2, EIF2AK4, EIF3G, EIF4G1, EIF5B, ELAVL3, ELF3, ELFN2, ELOA, ELSPBP1, EMILIN2, EN2, ENOSF1, ENPP3, ENPP7, ENTR1, ENTREP2, EPB41L1, EPB41L4B, EPCAM, EPHA1, EPHA2, EPHB4, EPN3, EPPK1, EPX, ERCC5, ERI2, ERN1, ESPL1, ESYT2, ETAA1, ETFB, ETV7, EVC, EVC2, EVI5L, EVPL, EXD1, EXD3, EXO1, EXOC3, EXOC3L1, EXOC3L2, EXOC4, EXOSC2, F10, F2, F2RL1, FAAP100, FAAP24, FAH, FAM131C, FAM13B, FAM149A, FAM151A, FAM161B, FAM167A, FAM180B, FAM181A, FAM186B, FAM187B, FAM193B, FANCE, FANCI, FARP2, FASN, FASTKD5, FAT2, FAT3, FAT4, FBLIM1, FBLN2, FBN3, FBRSL1, FBXO16, FBXO44, FCGBP, FCHSD1, FCMR, FCRLA, FDX2, FERMT1, FES, FETUB, FFAR1, FGD5, FGF18, FGF21, FGFBP2, FGFR3, FGFR4, FHAD1, FHOD3, FIP1L1, FKTN, FLRT1, FLT4, FLYWCH1, FMN2, FN3K, FNDC1, FNDC11, FOXA1, FOXD4, FOXE1, FOXK1, FOXM1, FREM3, FRMD1, FRRS1, FRS2, FSCB, FSD1, FSIP2, FUT3, FUT7, FZD5, GAA, GAB4, GABRD, GALNT17, GALNT18, GALNT8, GALR1, GARIN1A, GARIN4, GARIN5B, GARRE1, GASK1A, GATA5, GATD1, GBF1, GCDH, GCGR, GCN1, GDF15, GDPD5, GEMIN4, GEMIN5, GFAP, GFER, GFPT2, GGA2, GGCT, GIGYF1, GIMAP2, GIPR, GJA3, GLB1, GLB1L3, GLI1, GLI3, GLIS1, GLIS2, GLTPD2, GLYR1, GMEB2, GMPPA, GNB3, GNG8, GNLY, GOLGA4, GOLGA5, GOT2, GP1BA, GP6, GPATCH1, GPATCH2L, GPC1, GPC2, GPER1, GPLD1, GPNMB, GPR101, GPR108, GPR142, GPR146, GPR153, GPR156, GPR162, GPR173, GPR19, GPR37, GPR85, GPRIN2, GPS1, GPSM1, GRAMD4, GREB1, GRIK4, GRIN3B, GRK4, GRM6, GRM7, GRWD1, GSAP, GSTZ1, GTF2IRD1, GTPBP3, GUCA1B, GYG2, GZMA, H1-7, H6PD, HABP2, HACL2, HAGH, HAP1, HAPLN3, HAPLN4, HAS3, HASPIN, HCFC1, HCN2, HCN4, HDAC10, HEG1, HELB, HEMK2, HEXA, HEXD, HHAT, HHIPL2, HIBCH, HID1, HIF3A, HINFP, HIP1R, HK1, HK3, HMBS, HMGCL, HMGN4, HMMR, HNF1A, HNRNPM, HOXA7, HOXA9, HOXD12, HPS1, HRH1, HS3ST1, HS3ST6, HSBP1L1, HSP90AB1, HSPB7, HSPG2, HTR1A, HYKK, IBSP, IBTK, ICA1, ICAM1, ICAM3, ICE1, IDI2, IFIT2, IFNK, IFNL2, IFT54, IFT74, IGDCC3, IGDCC4, IGFN1, IGHMBP2, IGSF10, IGSF5, IHO1, IKBKE, IL16, IL17RC, IL17RE, IL1RN, IL4R, INCENP, INF2, ING1, INMT, INPP4A, INPP5A, INPP5E, INPP5J, INS-IGF2, INTS1, INTS6L, INVS, IPO13, IPO7, IQCN, IQGAP2, IQGAP3, IQSEC1, IRAG1, IRAK2, IRAK4, IRF2BP1, IRF7, ISG15, ISG20, ISL1, ISM2, ITGA11, ITGA4, ITGA9, ITGAX, ITGB2, ITIH5, ITM2C, ITPR3, ITPRID1, ITPRIPL1, IYD, IZUMO2, JADE2, JAG1, JARID2, JMJD7-PLA2G4B, KANK1, KANK4, KAT8, KATNAL2, KATNB1, KATNIP, KCNE4, KCNF1, KCNG1, KCNG4, KCNH3, KCNJ12, KCNJ2, KCNK10, KCNK15, KCNK6, KCNN3, KCNV2, KCTD20, KDELR2, KDM2B, KDM4B, KDM4C, KDM6B, KEAP1, KHDC3L, KHDRBS2, KHK, KHSRP, KIAA0586, KIAA1328, KIAA1614, KIAA1671, KIAA1755, KIF17, KIF19, KIF20B, KIF22, KIF25, KIF2B, KIF2C, KIF3C, KIF7, KIFC2, KIRREL3, KLC2, KLF16, KLF17, KLHDC7A, KLHDC7B, KLHL17, KLHL25, KLHL30, KLHL33, KLHL40, KLHL7, KLK10, KLK7, KLK9, KNL1, KPNA7, KPTN, KREMEN1, KRI1, KRT12, KRT2, KRT32, KRT35, KRT36, KRT37, KRT38, KRT5, KRT71, KRT77, KRT83, KRT84, KRTAP1-4, KRTAP5-10, KRTAP5-4, KRTAP9-1, KSR1, KSR2, KXD1, KY, KYNU, L1TD1, L3MBTL3, LAD1, LAMA3, LAMA5, LAMC3, LAMP5, LARP6, LATS2, LBX2, LCN12, LCN15, LCN8, LDLR, LDLRAP1, LEPROTL1, LGMN, LHB, LHPP, LIAT1, LIG1, LILRA4, LIMD1, LIMK2, LINS1, LITAF, LMAN1L, LMBR1, LMF1, LMF2, LMNA, LMNTD2, LMO2, LMTK1, LMX1B, LOC102724197, LONP1, LOXL2, LPAR2, LRFN2, LRFN4, LRG1, LRP1, LRP2, LRP3, LRP5, LRR1, LRRC27, LRRC43, LRRC46, LRRC52, LRRC56, LRRC8E, LRRIQ4, LRRK1, LRRN2, LRRN4, LSG1, LSM3, LSP1, LSR, LTBP4, LTK, LXN, LY6D, LY9, LY96, LYNX1, LYPD2, LYPD4, LYPD5, MAB21L4, MACF1, MAD2L1BP, MADCAM1, MAF1, MAG, MAGEA10, MAGEA4, MAGEC3, MAGEF1, MAMDC4, MAML1, MAML2, MAML3, MAMLD1, MAN1A1, MAN2B2, MAP1A, MAP1LC3B2, MAP2K2, MAP3K10, MAP3K19, MAPK11, MAPK15, MAPK8IP3, MAPKBP1, MARCHF2, MARCHF4, MARCHF7, MAST3, MAT1A, MATCAP1, MATN2, MBD3L1, MBL2, MBOAT1, MBTPS1, MC1R, MCC, MCHR1, MCM3AP, MCM7, MCMBP, MCOLN2, MDGA1, MDN1, MED12, MED16, MED9, MEFV, MEGF11, MEGF6, MELK, MEN1, MEP1A, METTL22, METTL2A, METTL4, MFHAS1, MFSD6L, MGAT5B, MGME1, MIA2, MIA3, MIB2, MICAL2, MIDEAS, MINDY1, MINK1, MLC1, MLKL, MLST8, MLXIPL, MMP14, MMP17, MMP19, MMP25, MMP9, MMRN2, MMS19, MOB3C, MOCOS, MOCS3, MON1A, MORN4, MPHOSPH10, MPHOSPH8, MPND, MPP2, MPP3, MPPE1, MPPED1, MPRIP, MRC2, MRGPRX2, MRM3, MROH6, MROH7, MRPL28, MRPL9, MRPS10, MRPS9, MS4A15, MSANTD3, MSGN1, MSX2, MT4, MTCL1, MTCL2, MTG2, MTHFD1, MTMR11, MTMR4, MTNAP1, MTRF1L, MTRR, MUC16, MUC2, MUC20, MUC4, MUC5B, MVD, MYBL2, MYBPC2, MYH13, MYH14, MYH3, MYH7, MYH7B, MYH9, MYLK2, MYMK, MYO16, MYO18A, MYO18B, MYO1C, MYO5B, MYO7B, MYO9B, MYOM2, MYOM3, MYOZ3, MYPN, MYRF, MYRIP, MYT1L, N4BP3, NACAD, NAGA, NAGLU, NAGPA, NAP1L5, NAPRT, NARF, NASP, NAT2, NAV2, NAXE, NBEAL2, NCAN, NCOR2, NCR1, NDC80, NEB, NECAB3, NECTIN1, NEFM, NEO1, NEU4, NFATC1, NFKB2, NHERF4, NIBAN1, NIBAN2, NIBAN3, NID2, NIPBL, NISCH, NKAIN4, NKTR, NLGN1, NLGN2, NLRC4, NLRC5, NLRP12, NLRP13, NLRP2, NLRP3, NLRP4, NLRP5, NLRP6, NLRP7, NLRP8, NLRP9, NLRX1, NMRAL1, NMT1, NMUR2, NOC2L, NOD1, NOD2, NOLC1, NOP14, NOP53, NOP56, NOS2, NPAS1, NPC1, NPC1L1, NPHS1, NPHS2, NPSR1, NPTX1, NQO2, NR1H3, NR1I2, NRP2, NSD1, NSRP1, NSUN4, NTRK1, NTRK2, NUB1, NUBP2, NUDCD3, NUDT16, NUDT22, NUFIP1, NUMA1, NUP153, NUP155, NUP160, NUP188, NUP210, NUP214, NUP43, NWD1, NYAP1, OAS1, OAS3, OASL, OBSCN, OBSL1, OCA2, ODAD1, ODF2, ODF4, OGDH, OGFOD2, OLFM1, OLFM2, ONECUT2, OPLAH, OPN4, OPRD1, OPTN, OR10G3, OR10S1, OR11L1, OR13G1, OR1B1, OR1C1, OR1I1, OR1L8, OR1M1, OR1N1, OR2B11, OR2C1, OR2D2, OR2K2, OR2Y1, OR4A5, OR4C11, OR4C16, OR4K1, OR4K2, OR4X1, OR51I1, OR51Q1, OR51V1, OR52B4, OR52E2, OR52R1, OR56A4, OR5AS1, OR5B2, OR5B3, OR5F1, OR5H14, OR5I1, OR5M10, OR5M11, OR5M3, OR5T1, OR5T2, OR5W2, OR6C70, OR6K6, OR6S1, OR6Y1, OR7A17, OR7G1, OR7G3, OR8B4, OR8U3, ORAI1, OSCAR, OTOP1, OTOP3, OTUD6B, OVGP1, OXA1L, OXER1, P2RY13, P2RY4, PADI4, PAG1, PAIP2B, PALD1, PALM, PALM2AKAP2, PAPLN, PAQR6, PAQR9, PARP10, PARP4, PARVA, PARVG, PASD1, PATL2, PATZ1, PAX2, PAXIP1, PBXIP1, PCARE, PCDH12, PCDHAC1, PCDHB4, PCDHB5, PCDHB8, PCDHGA1, PCDHGA8, PCDHGB1, PCDHGB4, PCDHGC3, PCK2, PCNT, PCNX1, PCNX3, PCSK6, PCSK7, PCSK9, PCTP, PDCD1, PDE2A, PDE6A, PDE6C, PDE9A, PDGFA, PDHA1, PDIA2, PDK2, PDLIM2, PDLIM4, PDZD2, PDZRN4, PEAR1, PEMT, PER1, PEX10, PEX11G, PFAS, PGAM5, PGAP6, PGBD3, PGLS, PGLYRP2, PGM5, PHACTR4, PHC1, PHETA2, PHKG1, PHRF1, PHTF2, PHYHIP, PI4KB, PIDD1, PIEZO1, PIEZO2, PIGC, PIGR, PIGZ, PIH1D1, PIK3AP1, PIK3CG, PIK3R2, PIKFYVE, PILRB, PIP4K2B, PIP5KL1, PITPNM1, PKD1L2, PKMYT1, PKNOX1, PLA2G4A, PLA2G4D, PLA2G6, PLAT, PLCB3, PLCD3, PLEC, PLEKHA5, PLEKHG1, PLEKHG2, PLEKHG6, PLEKHH1, PLEKHH2, PLEKHN1, PLIN1, PLIN3, PLIN4, PLPP4, PLSCR3, PLXNA1, PLXNA4, PLXNB1, PLXNB2, PLXNB3, PLXNC1, PLXND1, PMF1, PML, PMS2, PNLIPRP3, PNMA8A, PNN, PNO1, PNPLA2, PNPLA7, PODN, POLD1, POLE, POLH, POLQ, POLR1E, POLR2E, POLR2I, POLR3B, POLRMT, POR, POU6F2, PPAN-P2RY11, PPFIA3, PPL, PPM1M, PPP1R26, PPP1R36, PPP1R3A, PPP1R3G, PPP5C, PPP6R2, PPRC1, PRAME, PRCC, PRDM8, PRELP, PRF1, PRICKLE2, PRICKLE4, PRIMA1, PRKCB, PRKCG, PRKD2, PRMT2, PRMT2IP, PRMT7, PRNP, PROC, PRODH, PROKR2, PROZ, PRPF8, PRPH2, PRR30, PRR5L, PRRC2B, PRRG2, PRRT2, PRSS38, PRSS57, PRUNE1, PRUNE2, PRX, PSAPL1, PSCA, PSEN2, PSMA4, PSMC6, PSMD13, PSMD5, PSMD8, PSPH, PTCH2, PTGDS, PTGES2, PTK2B, PTPN12, PTPN21, PTPN23, PTPN5, PTPRF, PTPRN2, PTPRU, PTX4, PUDP, PUM1, PXDNL, PXK, PXYLP1, PYROXD1, PYY, R3HCC1L, RAB11FIP3, RABEP1, RAD21L1, RAD50, RADIL, RAI1, RAMP1, RAPGEF1, RARA, RASA3, RASGRF2, RASSF1, RASSF7, RAVER1, RBBP6, RBM19, RBM20, RBM27, RBM33, RBM34, RBM43, RBMS2, RBMXL3, RCBTB1, RDH13, RECK, REM1, REP15, RERE, RESF1, RET, RFWD3, RFX5, RFX8, RGL3, RGMA, RGS3, RHBDF2, RHO, RHOD, RHPN2, RIBC1, RIBC2, RIC8A, RIF1, RILPL1, RIN3, RIPK4, RIPOR3, RIT1, RMI1, RNF123, RNF213, RNF40, RNH1, ROBO3, ROBO4, ROR1, RP1L1, RPGRIP1, RPH3AL, RPP38, RPS16, RPS2, RPS20, RPS25, RPS26, RPS4X, RPS5, RPS6, RPS6KA1, RPS6KA2, RPS6KC1, RPTOR, RRAS, RREB1, RRM1, RRP12, RRP7A, RSAD1, RSF1, RTL1, RTL4, RTP2, RUFY1, RUFY4, RYR1, RYR3, S100Z, SACK1F, SACK1H, SACS, SALL2, SALL4, SAMD5, SARDH, SARM1, SART1, SAXO4, SAXO5, SBK2, SBNO2, SCAI, SCAMP4, SCAP, SCARF1, SCN10A, SCN5A, SCNN1B, SCNN1G, SCRIB, SCRN2, SCUBE2, SDCCAG8, SDK1, SDK2, SDR39U1, SEC14L4, SEC14L5, SEC16A, SEMA4B, SEMA6C, SEMA7A, SENP5, SERPINB2, SERPINB8, SERPINF1, SERTAD3, SETD1B, SETDB2, SF3B2, SFI1, SFXN4, SGO2, SH2B1, SH2D2A, SH2D3C, SH2D7, SH3BP2, SH3BP4, SH3TC1, SH3TC2, SHD, SHISAL1, SHMT1, SHROOM3, SHROOM4, SIGLEC11, SIGLEC16, SIM2, SIRAL2, SIX5, SIX6, SKIL, SLC12A5, SLC12A8, SLC13A3, SLC13A4, SLC15A3, SLC15A4, SLC16A13, SLC18A3, SLC1A7, SLC22A12, SLC22A16, SLC22A7, SLC24A4, SLC25A10, SLC25A19, SLC27A4, SLC28A1, SLC2A4, SLC2A8, SLC30A9, SLC34A1, SLC35C1, SLC35G2, SLC35G6, SLC38A12, SLC38A8, SLC38A9, SLC39A12, SLC39A13, SLC39A4, SLC41A3, SLC45A4, SLC4A3, SLC52A1, SLC52A3, SLC5A11, SLC5A6, SLC67A2, SLC7A10, SLC7A3, SLC7A7, SLCO1C1, SLCO2A1, SLCO2B1, SLCO4A1, SLF2, SLFNL1, SLIT1, SLIT3, SLX9, SMARCAD1, SMC3, SMC4, SMG6, SMG8, SMIM29, SMOX, SMR3B, SMTN, SMTNL1, SMTNL2, SMYD4, SNAI3, SNAP47, SNAPC4, SNED1, SNN, SNX19, SNX29, SNX7, SNX8, SOCS6, SOHLH1, SOX21, SP2, SPAG1, SPANXN1, SPATA2, SPATA20, SPATA33, SPECC1, SPECC1L, SPEG, SPESP1, SPG7, SPHK2, SPMIP8, SPOUT1, SPRYD4, SPTAN1, SPTB, SPTBN4, SPTBN5, SQSTM1, SRA1, SRARP, SRP72, SRPK1, SRRM2, SRRM4, SRRT, SRSF2, SSC5D, SSH1, SSTR5, ST14, ST6GAL2, ST8SIA4, STAB1, STAB2, STAP2, STARD13, STARD8, STEAP3, STEEP1, STK10, STK17A, STK31, STK33, STXBP2, SUGP1, SULT2B1, SUMF1, SUN1, SUPT16H, SUPT5H, SUPT6H, SUPT7L, SVEP1, SVIL, SWAP70, SYK, SYNE1, SYNE2, SYNE3, SYNE4, SYNGR4, SYNJ2, SYT11, SYT15, SYT3, SYT8, SYTL1, SYTL3, SYVN1, TACC2, TACC3, TAF1B, TAF1C, TAF3, TAF4B, TAGLN, TAMM41, TANC1, TAOK1, TAS1R2, TAS2R38, TAS2R42, TAS2R8, TASL, TASOR2, TBC1D25, TBC1D8, TBCC, TBCD, TBL3, TBX4, TCF20, TCF25, TCP11, TECR, TEDC1, TEF, TEKT3, TELO2, TENM2, TENT5D, TES, TFB1M, TFEB, TFIP11, TFR2, TGFBR3, TGFBRAP1, TGM6, TH, THAP4, THEMIS2, THRAP3, THSD7B, THUMPD3, TIAM2, TIGD2, TIMELESS, TIRAP, TJAP1, TJP2, TJP3, TKFC, TLDC2, TLN2, TLR3, TMA16, TMC3, TMC4, TMC6, TMC8, TMCC2, TMCO4, TMED10, TMED2, TMED4, TMEM132A, TMEM143, TMEM177, TMEM181, TMEM201, TMEM25, TMEM270, TMEM35B, TMEM38B, TMEM44, TMEM51, TMEM61, TMEM86B, TMEM9, TMEM91, TMEM94, TMEM95, TMIGD2, TMPRSS12, TMPRSS13, TMPRSS3, TMPRSS5, TMPRSS6, TMPRSS9, TMUB2, TNFAIP3, TNFRSF10D, TNFRSF13B, TNFRSF17, TNFRSF19, TNFRSF1A, TNFRSF1B, TNFSF12, TNFSF14, TNFSF15, TNIP2, TNK1, TNKS, TNN, TNRC18, TOB1, TOGARAM2, TONSL, TOP1MT, TOP6BL, TOPORS, TOR2A, TP53, TP53BP1, TP73, TPCN2, TPO, TPPP, TPSG1, TRAF7, TRAFD1, TRAK1, TRAP1, TRAPPC12, TRAPPC9, TRARG1, TRDN, TREX1, TRIM2, TRIM22, TRIM3, TRIM34, TRIM51, TRIM56, TRIM66, TRIM69, TRIM72, TRIOBP, TRIP10, TRIT1, TRNAU1AP, TRPC6, TRPM4, TRPM5, TRPV1, TRRAP, TSC2, TSC22D4, TSKU, TSSC4, TTC27, TTC3, TTC39A, TTF2, TTI2, TTLL1, TTLL3, TTLL4, TTLL8, TTLL9, TTN, TTYH1, TTYH2, TUBGCP3, TUBGCP6, TULP2, TXNDC15, TXNDC2, TXNRD2, TYK2, UBA2, UBASH3A, UBQLN3, UBR4, UBR7, UBXN6, UCMA, UCN3, UCP2, UFSP1, UHRF1, ULK1, ULK2, ULK3, ULK4, UMODL1, UNC13A, UNC13D, UNKL, UPK3A, UQCC3, URB1, URGCP, USE1, USH1G, USHBP1, USO1, USP10, USP17L2, USP2, USP20, USP26, USP29, USP31, USP33, USP36, USP44, USP45, USP48, USP49, USP53, USP8, UVSSA, VAV2, VCAN, VCF1, VEZT, VMA12, VNN1, VPS18, VPS53, VPS9D1, VTN, VWA3B, VWA5B1, VWF, WDFY4, WDR1, WDR18, WDR25, WDR36, WDR38, WDR43, WDR62, WDR73, WDR81, WDR87, WDR91, WDR93, WHRN, WIPF1, WNK1, WNK2, WNT10B, WRAP73, WWC1, WWP2, XAF1, XIRP1, XIRP2, XKR9, XPC, XRCC1, XRCC6, XYLT2, YDJC, YEATS4, YIF1B, YWHAB, ZACN, ZAN, ZBED4, ZBTB38, ZBTB40, ZBTB46, ZBTB49, ZBTB7B, ZC3H12D, ZC3H3, ZC3HAV1, ZEB1, ZFAND2A, ZFAND5, ZFHX3, ZFP36, ZFP41, ZFP62, ZFP91, ZFPM1, ZFR2, ZFTRAF1, ZFYVE16, ZFYVE26, ZFYVE28, ZGPAT, ZHX2, ZMYM1, ZMYM5, ZNF10, ZNF100, ZNF107, ZNF138, ZNF141, ZNF142, ZNF16, ZNF177, ZNF181, ZNF185, ZNF205, ZNF208, ZNF214, ZNF215, ZNF227, ZNF229, ZNF239, ZNF280A, ZNF283, ZNF302, ZNF319, ZNF324, ZNF354C, ZNF358, ZNF382, ZNF384, ZNF407, ZNF41, ZNF423, ZNF425, ZNF429, ZNF454, ZNF469, ZNF480, ZNF497, ZNF507, ZNF512B, ZNF530, ZNF532, ZNF534, ZNF536, ZNF543, ZNF554, ZNF567, ZNF568, ZNF57, ZNF574, ZNF579, ZNF597, ZNF598, ZNF606, ZNF607, ZNF623, ZNF626, ZNF627, ZNF628, ZNF639, ZNF667, ZNF671, ZNF681, ZNF687, ZNF7, ZNF701, ZNF71, ZNF713, ZNF716, ZNF724, ZNF737, ZNF74, ZNF770, ZNF774, ZNF777, ZNF778, ZNF804A, ZNF83, ZNF831, ZNF835, ZNF860, ZNF880, ZNHIT2, ZNRF4, ZP3, ZSCAN5C, ZZEF1
Column: pone.0101412.s007.xls-Adipose_Tissue-Unnamed_3
Caption: at a depth of 20 reads per SNV (all these SNVs are supplied in **file S1**)  Tables containing all tissue-specific SNVs from individual C.(XLS)  Click here for additional data file

Paper: PMC4077829 (part 4 of 15)
